Paper: PMC11910327
Gene lists read by software from the paper's tables and supplementary files (Rummagene). Names were converted to human gene symbols, whatever the organism studied; row order is not kept.

Column: mmc1.xlsx-Proteins-Unnamed_12
Genes (335): MARS1, RPS7, LYZ, CANX, SLC25A4, IGF2BP1, ACTN4, DARS1, LRP5, ANAPC1, DDX3X, SDHA, H1-3, SSB, ASNS, CSE1L, SLC25A18, PIP, S100A8, EPRS1, TRIM28, RPS23, SIX5, LTF, LUC7L, PRDX3, ANAPC4, HSP90AB1, HNRNPH1, NME1, AGK, AHSA1, TUBB6, TUFM, UBA1, RPS14, PSMA1, SLC1A5, ALK, P4HB, PRKDC, MYCBP2, TRIP13, SEC61A1, TMEM33, ANXA1, ALDH5A1, FBXO45, RPL13A, PRDX2, PA2G4, AKR1B1, PCBP2, CFL1, PTBP1, CLPX, EEF1D, CDH1, SNRPB, TUBB, CLTC, DDX21, RPS3, GTF2I, AGL, GRN, GAPDH, RPSA, TARS1, CALR, ILF2, RPS19, BASP1, ATAD5, PSMB2, HSPA9, CSTA, XRCC6, BFSP1, CCT7, USP17L17, A2M, ECHS1, MYH10, RPS15A, SMC4, FARSA, TMEM132B, FLNA, OSBPL3, ECH1, PHGDH, CDC16, NUCLEOLIN, DLD, MDH2, RPL12, PKP4, EPPK1, GDI1, GALNT3, RPS8, HDAC7, RPL18A, EEF1G, RPL6, YWHAE, CTNND1, DCD, CDC27, PRDX1, ETFA, CCT3, HSPA5, PSMB6, RPL26, SRSF6, PFN1, ITGB1, RPL7A, HNRNPAB, H1-10, PLPPR4, IPO7, DDX39A, H2BC21, DNAJA1, RELA, TRIM21, NPEPPS, XRCC5, SLC25A5, PRDX4, SLC3A2, RPL4, PYGB, IMPDH2, YWHAQ, ACLY, IARS1, AHCY, PABPC4, ALB, GFAP, RPL17, PABPC1, RPS5, RPL18, XPNPEP3, FBF1, SLC4A5, JUP, RPL10A, RPL11, HSPA4L, GMPPA, KPNB1, IGFALS, SHMT2, ATP1A1, DDX5, PSEN1, TFG, GLB1, CS, ITGA5, TFRC, RCC2, HSP90B1, PRPF8, DSC1, YBX3, HNRNPM, SUCLG1, ANXA2, RPL29, HSPA6, HSP90AA1, GANAB, XPOT, EEF2, ATXN10, HSPA1B, RPLP0, RPS16, RPL7, IGF2R, BUB3, YWHAZ, ATP5F1A, CDK2, CAD, HIBCH, CDH2, CTNNA1, RPL5, RFC3, RPS18, ATP5F1B, ANAPC7, LHFPL3, RPL24, C1QBP, SLC25A13, HRNR, CCT4, EPHB6, NACA, PSMC5, SLC25A11, PFAS, CBFA2T2, FLG2, DLST, CTNNA2, RUVBL2, SBSN, RPL14, RPL15, PKM, IGLL5, PDHA1, SPRYD3, NLRC5, S100A9, PDIA6, RPS24, PCBP1, MAT2A, HSPA8, RPS9, RPL28, CTNNB1, TXNDC5, LDHA, DHX9, ASS1, NCLN, RAN, RPL19, ZNF519, HNRNPU, NUP155, EIF4A1, TUBB4B, KHSRP, TUBA4A, ANXA5, KPNA7, HSPD1, RPL8, ARHGEF7, ALDOA, LDHB, SLC25A3, SERPINB4, UBR5, C4A, DSP, RPS3A, HNRNPK, RPL27, MSN, SEPTIN14, CDC23, RAD54B, PHB1, TUBA1C, ENO1, PCMT1, XPO1, HNRNPA2B1, HSPA4, PPIB, RPS10, PHB2, APC, DPM1, CRYGA, PSMA6, EEF1A1, UBA52, DUT, TCP1, TUBB2A, SRSF7, TKT, HBB, PRDX6, RPS2, PGK1, CCT5, COPA, CDH3, PARP1, OAT, RPS6, DDX17, PCNA, RBMX, EEF1A2, GSTZ1, KPNA2, RACK1, NCCRP1, XRCC4, HNRNPD, CCT2, HNRNPA1, DDB1, TPI1, RPL13, RPL3, GOT2, HNRNPC, VIM, PAICS, RPN1, GMPPB, CCT6A, RPL34, PGAM1, ARVCF, H2AC20, NPM1, GSTP1, RPS25, RPS4X, SERBP1, RPS11, RAE1, ANAPC5, ACTB, RPL23A, LRRC59
